Paper: PMC12853219
Source: Rummagene, which extracts columns of genes from supplementary tables. Genes are given as human symbols even where the study used another organism, and not in the table's order.

Column: CAM4-15-e71560-s004.docx-0-Antibody
Genes (5): AFP GPC3 KRT7 VIM KRT19
